Paper: PMC12153588
Gene lists read by software from the paper's tables and supplementary files (Rummagene). Names were converted to human gene symbols, whatever the organism studied; row order is not kept.

Column: cells-14-00777.nxml-Table_1-FGFs
Genes (21): FGF6, FGF2, FGF20, FGF21, FGF9, FGF13, FGF4, FGF17, FGF16, FGF18, FGF11, FGF3, FGF7, FGF8, FGF12, FGF23, FGF10, FGF22, FGF1, FGF14, FGF5
